Paper: PMC8145823
Source: Rummagene, which extracts columns of genes from supplementary tables. Genes are given as human symbols even where the study used another organism, and not in the table's order.

Column: 40462_2021_248_MOESM1_ESM.docx-0-Fish
Caption: programmed to record in three-axes of acceleration; surge (x), heave (y), sway (z; Figure **S1**)  Additional file 1: Figure S1. Orientation of accelerometer packages attached to a) captive, and b) free-ranging Yellowtail Kingfish. Loggers remained attached for 2–3 days after which a corrodible link releases the tag to the surface for collection. Figure S2. Error rate of Random Forest model with increasing number of trees (ntree). Figure S3. Variable importance plots for predictor variables Mean decrease in accuracy shows how model performance decreases if a predictor variable is removed from the model, and mean decrease in Gini Index shows the importance of a predictor variable based on Gini Impurity Index for the calculation of splits in trees. Figure S4. Example of spawning events (n = 16, pink markers) and reproductive behaviours (n = 1, orange arrow) as predicted from RF model applied on free-ranging Kingfish. Figure S5. Acceleration signatures for A) swim, B) escape, C) chafe, D) feed, and E) courtship behavioural classes from captive Yellowtail Kingfish recorded via accelerometer loggers. Figure S6. Number of 1 s increments predicted from free-ranging Yellowtail Kingfish at each hour of the day. Time of day is indicated by dawn (orange), dusk (orange), day (yellow) and night (grey). Figure S7. Number of a) reproductive behaviours and b) spawning events predicted from free-ranging Kingfish at the Neptune Islands (blue) and Coffin Bay (green), as predicted from the Random Forest model. Time of day is indicated by dawn (orange), dusk (orange), day (yellow) and night (grey). Table S1. Total number of seconds for each behaviour class from captive Yellowtail Kingfish used to train the Random Forest model
Genes (5): C2 C3 C4A C5 C6
